Paper: PMC11152083
Source: Rummagene, which extracts columns of genes from supplementary tables. Genes are given as human symbols even where the study used another organism, and not in the table's order.

Column: jkae077.nxml-Table_3-Symbol
Genes (5): NBL1, FGF23, FGF6, WLS, BMP10
